Paper: PMC1181623
Gene lists read by software from the paper's tables and supplementary files (Rummagene). Names were converted to human gene symbols, whatever the organism studied; row order is not kept.

Column: 1471-2105-6-146.nxml--Adjacent_gene_in_amplicon
Caption: illustrates this capability on chromosome 17 array CGH profiles of three breast tumor samples (1**2**)  Examples of predicted breakpoints in breast tumor aCGH case study. Listing of Unigene IDs corresponding to predicted breakpoints for ChARMView results pictured in Figures 6A and 6B. The Unigene ID and gene name are the first and last markers included in the predicted amplification. All results listed have Bonferroni-corrected less than p-values of .05 for both mean and sign significance testsACP6HMGCS2SEC22L1LYZL6CCL18CACNB1
Genes (6): CCL18, SEC22B, ACP6, CACNB1, LYZL6, HMGCS2
